Paper: PMC9260856
Gene lists read by software from the paper's tables and supplementary files (Rummagene). Names were converted to human gene symbols, whatever the organism studied; row order is not kept.

Column: DataSheet1.xlsx-MACS2-called_annotated_peaks-Gene_symbol
Caption: Click here for additional data file
Genes (70): ACSF3, ALG13, ARIH1, ATP5F1E, ATXN2, AURKAIP1, BICRA, BICRAL, CCDC85C, CCDC88C, CDC42, CEBPD, CPSF1, CS, DAZAP1, DDX55, EIF4A2, ENOSF1, EPHA10, FAM229A, G3BP1, G3BP2, GNB1, GORASP2, HNRNPR, HPS3, KMT2E, LSM6, MRPS23, MSTO1, MTA2, NEO1, P4HA1, PEX2, PIK3R2, PPP2R1A, PPP4R3A, PPP4R3B, RAB14, RBBP6, RBM39, RPL13A, RPL23A, RPS11, RPS16, RPS19, RPS27A, SAMD10, SAV1, SCAMP4, SCAP, SETD5, SFT2D1, SHARPIN, SIN3A, SLC39A13, SLC39A3, SPECC1L, SPG7, SPOPL, TLK2, TSG101, TTC13, TTC21B, YWHAB, YWHAQ, YWHAZ, ZBTB4, ZNF318, ZNF664
